Paper: PMC10241358
Source: Rummagene, which extracts columns of genes from supplementary tables. Genes are given as human symbols even where the study used another organism, and not in the table's order.

Column: pone.0286526.s008.xlsx-S8_IPA_Upstream_regulators-2000-2020_QIAGEN_All_rights_reserved
Caption: Other regulators predicted by the analysis (**S6 File**)  Full list of upstream regulators and regulatory networks identified by IPA in TashAT2 modulated DEGs list (p ≤ 0.05).(XLSX)  Click here for additional data file
Genes (507): RYK, GNA12, DDIT3, PLAG1, GLI1, NR3C1, ESR1, IL2, PDX1, GATA4, KLF2, NOTCH2, HEY2, SMARCA2, IRS1, FBN1, CX3CL1, STAT3, SPRY1, LILRB1, RBM5, BMPR2, SNAI2, SOX4, WNT4, TRIM28, AEBP1, OLR1, HOXA10, EPO, SATB1, DMP1, BCL6, THBS1, FNDC5, IGF2BP1, STAT5A, SCX, C5, RBPJ, STK11, HNF4A, BRD2, IFNG, WNT3A, BMP6, NCOA3, KLF5, JUN, SP3, ADAMTS12, PKD1, KLF3, CASZ1, RGS2, BDNF, TFRC, PDGFB, TRPS1, NGF, PAX5, PRKCE, CDX2, CTNNB1, EPHB4, ADAMTS18, LCN2, LIPE, RETNLB, VCAN, AR, NDRG1, PPP3CA, YY1, F2RL1, RUNX1, DCN, HIF1AN, TNF, PGR, CBFB, PRMT1, KDM8, FAS, FGF2, CLOCK, PNPLA2, EGF, RARA, ID3, IL4, SIRT1, JUNB, NR4A2, MEX3A, NOD2, ERBB2, BACH2, FGFR2, HNF1B, EGR1, CSF2, FOS, CAT, HAND2, TP53, HTT, CTSG, MGP, TEAD3, PKM, ATP8A2, SMARCD3, AHR, PPARGC1B, BRD4, NR3C2, ROR1, INS, CALR, TAC1, FKBP4, CEBPD, HOXA3, LEF1, IHH, MAX, CBX5, AGT, ADM, IKBKB, CASP1, BMPR1A, DNMT3B, PAX7, ITGAV, F2, PTEN, LMNA, NFKB1, ATF2, GFI1, FGF7, KDM5A, SFTPA1, TCF3, FOXC2, LCK, MAPK14, LIF, SHH, EXOSC3, LDB1, PPIF, RIPK2, FZD8, SP1, H2AX, TCF7L2, ESR2, SOX2, SIX5, RUNX3, IL1A, SRC, NEDD9, OSM, HDAC2, PTK2, TNFSF11, MTOR, TCF12, MSTN, IKBKG, ATF4, IL15, ARHGAP31, STAT1, IL17A, KRAS, WWTR1, EGLN1, MACROH2A1, SMARCA4, BMPR1B, COL18A1, ABCA1, PSMB11, NAMPT, SNAI1, NFKB2, NFATC2, ADCYAP1, EPAS1, ASXL1, MEF2D, HOXA9, CCN5, TBX5, VHL, LRP1, ELK1, NR4A3, NFATC1, MYC, IKBKE, KITLG, PRKAA2, MYOCD, SFRP1, ZBTB48, CR1L, NUPR1, CHADL, CDKN1A, PRKCD, MEF2C, SMPD1, SOX9, FGF8, DSCAML1, CD40, FST, TGFBR2, PTPRJ, KMT2D, IL1RN, DMD, DKK1, CISH, RHO, BMP4, BACH1, ITGB3, BMP10, BMP2, ROCK2, THRB, SS18, SPZ1, HRAS, PTPN3, MET, EIF4E, IDH1, CST5, TWIST2, IFI16, CCR2, FFAR3, MEF2A, SEMA7A, IL10, HOXC8, WDR5, TRIB3, RAC1, INHA, ZBTB16, FHIT, IL1B, IL13, GDF2, TGFB2, EBF1, FN1, VDR, APP, SFN, CSF3, CDKN2A, FOXM1, RUNX2, MEOX2, HOXA11, ITGB1, CYP19A1, COMMD1, CDH1, APOE, CCL11, LAMC1, PRKCZ, ETV5, IGF1, SQSTM1, FEV, BRAF, VEGFA, MKNK1, KNG1, MAP2K1, DSCAM, HIF1A, PLIN5, DICER1, TREM1, ESRRG, ANGPT2, NRAS, PLAU, NRG1, IL7, IFNB1, JAG1, ETS1, VGLL3, TET3, TEAD1, IL33, CCNH, SREBF1, NR4A1, CTBP1, NR0B2, ACSL4, TFAP4, HSF1, RASSF1, CXCL12, NEUROD1, SGK1, ERBB3, WNT7A, PKP2, EIF4EBP1, RHOA, GATA3, UPF2, PPP3R1, MYOC, CAMP, PITX2, MESP2, COMMD3-BMI1, HMGA1, TEAD4, SMAD4, EP300, ASXL2, WBP2, MYB, MTPN, LEPR, ADAM12, TWIST1, EOMES, HMOX1, GJA1, FHL2, SPIB, HDAC1, SMAD1, KDM6B, WT1, ID2, SIN3A, KLF6, IGF2, ARHGDIG, MRTFB, WNT5A, PRKCA, HDAC5, BRCA1, NOSTRIN, TLR4, CREB1, CREBBP, HEY1, F2R, TGFB1, SAV1, IKZF3, CIP2A, YAP1, XDH, KDM3A, MASTL, CDK19, CHUK, GAPDH, MYCN, KAT6A, FOXO3, ALDH1A2, STAU1, PAK2, SMAD7, SMAD2, TCF4, GHRL, DUSP1, SASH1, CNTF, PTP4A1, HDAC6, MAPK9, CD38, NFE2L2, NEUROG1, ALOX15, APLNR, SRF, SMARCB1, CSNK2A1, RAF1, CCND1, ZEB1, LPL, NOG, MAPK1, PRKAA1, TP73, RELA, MESP1, CTR9, PDLIM2, EHMT1, IL5, PPARD, CEBPA, CCN2, SPARC, NEUROG2, GLI2, MCAM, SMAD3, OGA, MED13, CRHR1, SPHK1, HGF, INSR, ZFP36, MAPK8, NOTCH1, MITF, COLQ, SETD2, WNT1, NOTCH3, TGFB3, CASR, AKT1, CCN1, EZH2, CAV1, PPARGC1A, FGF1, CD44, EDN1, HOXD3, PTGS2, LGR4, DNAJB6, POU5F1, LMO2, TEAD2, CEBPB, NFKBIA, SPRY2, SPP1, LEP, ECSIT, MYOD1, PTH, TBXT, POSTN, NSUN6, FOXA2, POR, MRTFA, KDM1A, STAT4, IL6, EGFR, IKZF1, UBE2I, E2F3, SPDEF, BMP7, EIF3E, BCL2L1, TAF4, MED1, TGFBR1, DNMT1, ARNT, DNMT3A, STAT6, WNT11, PRKG1, PPARG, SERPINF1, TP63, PRL, ERG, NKX2-3, NCOA1, TIMP3, KLF4, NFAT5, PRKAR1A, FSHR, CRH, CD40LG

Column: pone.0286526.s003.xlsx-S1__Table_Primers_list-Unnamed_1
Caption: were selected along with six which showed reduced relative expression. Primers were designed (see **S1 File**)  Full list of primers used for real-time quantitative RT-PCR and generation of CRISPR-Cas9 constructs.The gene symbol, full name, GenBank accession number, forward and reverse primer sequences, length of primers, amplicon length and melting temperature are indicated for each primer pair of individual genes tested. Plasmids and forward and reverse primers for CRISPR-Cas9 are denoted.(XLSX)  Click here for additional data file
Genes (12): TNNC1, VWA5A, EMILIN2, PWWP3B, GAPDH, SYNPO2, LANCL3, FAM20A, CYGB, ACP3, IRF6, CD248

Column: pone.0286526.s004.xlsx-S3__Full_DESeq2_837_DEGs-Unnamed_2
Caption: by volcano plot (S1 Fig), with the full list of TashAT2/BoMac-DE genes given in **S2 File**  Full list of Differentially Expressed Genes (DEGs).A Microsoft Excel file containing the full list of significantly DEGs (n = 837, P ≤ 0.05) identified by DESeq2 analysis. It contains: Ensembl stable gene ID, Gene name, Gene description, log2 FC and p-value. Red highlight indicates raw expression data where values are lower across all three PKP38 samples relative to PKP37; Green highlight indicates where values are consistently higher in PKP38 relative to PKP37.(XLSX)  Click here for additional data file
Genes (811): SMARCA1, GSDME, UXS1, KMT2A, FBXO7, GNG4, NPTXR, MYOZ2, NTN4, COL2A1, ITPR2, FAM217A, FLNA, CHD3, SFI1, RAB20, NEK6, FTH1, RALGAPA2, TRAF5, GRHL1, B4GALNT1, PIM1, ZZZ3, TMEM158, ZFYVE21, C1QL4, GPX7, LIMD2, FAF1, ADGRD1, WBP4, ITGB4, FAM151A, AGTPBP1, DHX40, ARHGEF2, VAMP1, FHDC1, HAS3, COL6A1, EMC10, GATA5, PRKAR1B, PPP1R13B, TPBG, ME1, LMOD1, PTPN14, RHOBTB1, MXRA5, ALDH1A3, DNMBP, ZNF469, PTPRM, NET1, DMXL2, PPP2R5A, CADM3, DNAJA4, RBM43, WARS1, SLC4A10, TBX2, AMN, CBFA2T2, SACK1B, QPCTL, UGCG, ADAMDEC1, PLXNA1, TMEM167B, ITSN1, NR2F1, SYNPO2L, TPPP3, SLC35C1, ARHGEF6, SYNPO2, MITF, FAM81A, VCL, VASH2, NMRAL1, CASQ2, DOK7, CYTH3, ARHGAP18, ARSL, DECR1, FBP1, CCNA2, CXCL5, LRP2, CAMK2N2, AHCYL2, NPR3, GPR83, COMMD3, WNT5A, S100A3, VGF, CFDP1, ENO3, KCNH2, PALM3, TMEM165, COMT, CRLF1, RGS9, OSMR, SUPT3H, SULF1, COL1A1, ADCY7, SEMA3C, TMEM176A, ANGPTL2, NID2, AKAP12, MCF2L2, LRFN1, NCKIPSD, SEMA7A, COX7C, NAP1L5, PTN, FGF1, SLC25A29, ACTN3, PITPNM2, IGSF9, ITGA7, WNT10B, TSPAN7, PFDN4, CD248, TXNDC16, SYT11, CYGB, IRF6, SHANK3, HIRIP3, NGFR, VWA5A, ARAP3, MMP28, PCDHB14, HMCES, ITGB5, MIEN1, TMEM190, LHX1, GGH, PTGFRN, UCP2, LYRM7, MEGF6, P2RX5, PLEKHA7, PYCR1, SLC4A4, GNA14, ABCB6, MLNR, MAPK4, IL1RAP, ERG, FOXN1, PRKCI, LANCL3, IFNAR2, SERPINB1, CAMSAP3, TTYH1, CNTNAP1, ANK3, GIMAP4, HOXC12, NCDN, STK17A, RTKN, TNNC1, TAPBP, ANKRD2, CCDC184, FGF11, TUBA4A, PDK4, SNCAIP, ATP10D, CASZ1, NKX2-2, BTG1, SYPL2, ITM2C, GLIS2, DLGAP3, SLC7A11, TPMT, SLC38A2, PIK3R3, TNFRSF1A, SORT1, SAT2, TMEM171, PLCD1, TRAF1, CTPS2, RUNX2, SLC4A11, NKX2-5, CSF1, TEX30, ITGB7, CENPV, CLEC16A, BCO2, TAGLN, ZNF618, TCTN2, LIMCH1, SOX6, TRPC1, HSPA2, BARX1, SLC7A4, MAGI1, PGM3, HOXA10, PRICKLE1, PCOLCE2, TMEM164, ZYX, RAB6B, NTN1, DSG2, COL6A2, PTAFR, UNC5B, URB1, PER2, B3GNT5, MARCHF3, PHOSPHO1, RCAN2, CNTFR, DRAM1, TMEM145, AK1, AHR, PEAR1, ESRP1, IGSF3, NFKBIA, MAPK11, DDR2, LGR6, GALNT16, GPR65, ACAD11, WNK1, DACT1, MASTL, ELAC2, SLX4, EGLN3, DOCK9, CHPF, THSD1, SLC43A2, DNAH5, HDAC11, SLC35G2, DCLK1, GJB2, SCN1B, SFRP2, SLAMF9, CRYZ, VAMP5, GALNT10, EVA1B, ID3, LIF, PPM1H, FBLIM1, HMGB1, MICAL1, CPEB3, GIMAP1-GIMAP5, PIK3AP1, ANKH, SLC12A6, ATP7B, LSM2, DPF3, MFAP2, FOXO3, TLN2, MTCL1, SERTAD4, SLC2A1, RPH3AL, PATZ1, GPR63, CAMK2N1, CAVIN2, DIPK1B, TRUB1, HMGN5, PDZD4, CCDC125, MKX, ABCG1, DEF6, POU2AF1, VIM, ANTXR1, KIAA1614, SLC2A4, AMIGO2, SYTL2, IL1A, EHD1, CD200, ACKR1, TACSTD2, SEPTIN5, HEY1, RCBTB1, STON1, DMAC2L, ADM, RARRES2, FLRT3, NRM, GRAMD1B, TMSB10, VWA1, HOXA6, CDC42EP1, FKBP5, HSD17B11, TGFBR3, NAALADL1, CHMP2A, FHL2, CCN1, LITAF, PTCHD3, SH3BP5, LRRC71, HSD11B2, GOSR1, HOMER1, SMURF2, CD3G, FRMD3, HNMT, RHBDL2, MEDAG, SAV1, GPR132, SLC2A3, CLIC5, RHOBTB3, CSPG4, MYO5C, PREPL, COL18A1, TEAD4, RASL12, PHF24, FOXA1, SPP1, ACP3, CHMP4C, SCG5, MLF1, IRX3, KRIT1, PCDHB11, KCNB1, SMCO4, MARCKSL1, SORBS1, SGF29, CEL, ARHGAP1, PLEKHH1, TOB1, ARRDC4, FA2H, COL15A1, ATP8A1, MAPK12, BLVRB, ALX1, TRPM3, CRYBG1, PKDCC, LRP3, NR2F2, CNN1, DPP4, SLCO4A1, EEIG2, SIPA1L2, MYBBP1A, LRRC2, ZNF215, EDN1, TLE3, PAPPA, TC2N, BDKRB1, PRSS35, BGN, TNFSF12, PPFIA4, CLPTM1, RNF157, SPRYD7, CARD6, ATL1, CBX2, ARHGAP28, ODAD2, SLMAP, NDRG4, MDH1, SLIT2, DZIP1, TRAPPC1, SESN3, LOXL2, AMPD2, ANP32B, HIPK4, PLXND1, ARNT2, FHL3, NFIB, PLAC8, DRC8, SH2D5, DYSF, TM6SF1, PWWP3B, REEP6, EOGT, STON2, TNFAIP2, COTL1, PLOD2, GSDMB, VEGFC, ANKRD45, NFIL3, PPP2CB, ARHGAP27, GEM, FES, DLX1, KHDRBS3, PCED1B, E2F2, ZNF608, STOX2, VLDLR, H2AJ, EBPL, ACOT11, SERPINH1, SPATA31F3, LAMC2, DKK2, NINL, CACNA2D2, SSBP3, MYBPC3, PPP1R14A, BFSP1, PPP1R3D, CELF4, TGFBI, RAB31, ADPRH, FBXO4, MIER1, ADAP2, G6PC3, SLC35D2, CYP4F22, LMTK3, PDK3, PROKR2, TENM1, AGAP2, INAVA, NYAP1, ADGRB2, TMEM35B, FAM20A, KLHDC8A, VSIR, PPFIBP2, SLC35F3, TLE2, EN1, BICC1, STC2, ORMDL3, TPPP, MED12L, PDLIM4, AMMECR1, IDH2, ZBTB10, ACTR2, ANXA1, NOL4L, COL5A2, KBTBD2, GRIP1, TMEM45A, GYPC, DLG4, FKBP9, ANXA5, MYL6B, IL15RA, HSD3B1, PODXL2, ADAMTS2, CILP2, NOS1AP, AAMDC, PEDS1, BMI1, SHROOM1, SLC44A1, PPP1R3B, HSPB8, RSRC1, ACTG1, THTPA, MLST8, SLIT3, DENND5B, SEMA3E, DAAM1, DENND2B, MIB1, TSPAN15, PPP1R18, TWIST2, FRAS1, KITLG, EMILIN2, IGFALS, PARVB, PCDHB7, PPARG, TPM4, CYBB, LHFPL4, IFT57, NEXN, TPM2, MBNL2, HACD4, GTF3C6, DSEL, KLHL5, RILPL1, PLIN4, GPX8, TGFB1I1, ABCB9, C1QTNF5, SERPINB9, FN1, FGF18, KCNB2, PLCG2, PSPH, TMEM117, ZNF713, MED13L, SH3BGRL, GCNT3, IL1RN, GCH1, COL9A2, HOXC10, CHST2, SNAI2, ARHGEF3, PHEX, COL1A2, NIPAL4, FZD1, PRSS2, CDKL2, RGS10, BDKRB2, ALDOC, MAL2, ZIC2, ADM2, ZBTB12, TNFSF13, GM2A, CASP3, HTRA3, SERPINI1, OAF, PRKAA2, BRSK1, INPP5J, TLL2, CDON, WWC3, ABCA1, SERPINF1, VAX2, TMEM176B, GCNT1, GK5, DENND2C, ANO1, KLF6, IL33, DSP, WLS, SCML1, GABRE, PDPN, MEF2C, PRRX1, ZFPM1, PABIR2, MVP, FAM227A, AP2A1, CLIC2, MAP2, EPHB4, HCK, FKBP10, NXPH3, SCEL, TAGLN3, RUNX1T1, EPM2A, CCDC3, COL8A2, CPNE2, DPYSL3, GAREM2, ORAI3, ATMIN, KCTD20, MMP11, SLC22A31, BAMBI, GNPDA1, GJB6, TRIP6, PCDHGA5, PLSCR4, NKD2, CD320, HHIPL1, ATP8B1, RBM11, GSTA2, CAPG, ADHFE1, OLFML2B, MAD2L1, OLFML3, MBOAT1, INHBE, RHPN2, CDH17, FAIM, PREX1, SPRY2, CPZ, NT5DC3, RABL3, PPP2R3A, DPY19L1, CST3, PAX6, ARHGDIG, MYO5B, ARHGAP22, CDKN2C, TENT5C, GGT5, LEF1, SKIL, S100A14, PCDHGA2, TCAF2, POU6F1, GALNT12, ALDH1A2, OBSL1, NHERF2, PRR7, MDGA1, DOCK4, ARMCX6, RAP2B, CCDC190, ANXA3, ELOVL3, SRGAP2, FNDC5, GADD45GIP1, FAM117B, SALL2, HSF4, CLCC1, GFRA2, ART3, CHST6, NUDT19, KLK10, TMEM59L, CDC42BPA, KLHL2, WWP2, ZDHHC9, NHSL3, TMSB4X, BBS10, LMO4, MPRIP, ARHGEF11, RAC3, SPATA46, PPARGC1B, ABLIM1, HEBP2, MAN1C1, FAXC, ADCY3, THBS1, GIMAP5, CSDC2, PKP4, HEG1, EDA, FOXO6, PAX9, NOVA1, FOXF2, COL11A1, UFC1, MAN1A1, GALC, VAV2, ISM1, GSDMD, NCOA3, AP1S3, RMI1, CAMKK1, GMPR, RUNX1, WSB2, ID1, CFL2, GPR75, PTPRK, TJP2, ANKRD44, LRATD1, EPAS1, HDAC9, ARSJ, SDC1, TBC1D30, GULP1, FNDC4, ASNS, CYP1A1, PLIN2, JADE3, NIPAL3, TMEM139, FBLN5, RASL11B, MARVELD2, ANGEL2, SCARA3, ITGB1, PNKD, GATA4, AKR1B1, HDGFL3, ZNF311, PRDM12, KLHL23, PLGRKT

Column: pone.0286526.s004.xlsx-S3__Full_DESeq2_837_DEGs-Raw_reads_all_replicates
Genes (6): TCAF2, VWA5A, PIK3R3, ACP3, TSPAN7, CCN1

Column: pone.0286526.pdf-2-Gene
Genes (20): NR2F1, MKX, FBLN5, IRF6, DEF6, CAMK2N1, NKX2-5, CNN1, PARVB, GJB6, SNAI2, CHMP4C, RARRES2, GNG4, CYGB, PPP1R14A, DIPK1B, HOXA10, NPR3, FOXF2

Column: pone.0286526.pdf-3-Gene
Genes (18): GRIP1, GULP1, CASQ2, SLC4A10, ACP3, KITLG, GSTA2, PPFIA4, CAVIN2, PPFIBP2, ART3, TNNC1, ADGRD1, LANCL3, SULF1, DPP4, ZNF608, PDK4

Column: pone.0286526.s011.xlsx-FDR_0_05_-95-Unnamed_2
Caption: with the H/S-DE dataset [28]. Of the 837 TashAT2/BoMac-DEGs, 95 overlapped with H/S-DE genes (**S9 File**)  Microsoft Excel file containing full list of 95 genes (p < 0.05) overlapping between TashAT2/BoMac-DE and the H/S-DE dataset of Larcombe et al., 2022 [28].Red denotes elevated expression in pKP38 (TashAT2) line; green denotes reduced expression in pKP38.(XLSX)  Click here for additional data file
Genes (92): PPFIA4, CRYBG1, DPYSL3, UFC1, MYO5C, BFSP1, ADAP2, NEK6, TPM4, SLIT2, BBS10, ITGB7, TTYH1, IGSF3, VWA5A, CARD6, PIK3AP1, NMRAL1, FAIM, PDLIM4, HMGN5, CENPV, ICOSLG, TPMT, ODAD2, CNN1, SFI1, KITLG, DRC8, WNT5A, GEM, DACT1, CHD3, DAAM1, COMT, TXNDC16, ATP10D, PRKCI, COL6A2, LRATD1, CRLF1, SH3BP5, ANXA5, GULP1, TAGLN3, DENND2B, PPP1R3D, RGS10, AK1, ACTG1, CSF1, LITAF, PRSS2, ARHGEF11, CTPS2, LRRC71, SLC25A29, ZZZ3, PTPRK, VASH2, S100A3, LSM2, GCNT3, NTN1, WLS, GSDME, PKP4, UGCG, TMEM35B, FN1, ARHGAP18, COL5A2, NT5DC3, CDH17, PRICKLE1, HEBP2, TSPAN15, SIPA1L2, GK5, CD200, PODXL2, PTGFRN, FKBP10, DOCK9, TRAF1, BRSK1, ITGB5, PAX6, RAB6B, PCED1B, DECR1, BTG1

Column: pone.0286526.s011.xlsx-FDR_0_05_-95-Unnamed_4
Genes (91): PAX6, GSDME, FKBP10, SH3BP5, DRC8, ARHGEF11, AK1, TPMT, GK5, NMRAL1, ACTG1, TTYH1, ANXA5, ADAP2, COMT, CTPS2, SLIT2, LITAF, PPP1R3D, DACT1, PIK3AP1, TPM4, PKP4, PODXL2, IGSF3, S100A3, TMEM35B, DECR1, DPYSL3, CDH17, RGS10, PDLIM4, CRLF1, TRAF1, TSPAN15, HEBP2, TAGLN3, CSF1, ODAD2, KITLG, UFC1, LRATD1, NT5DC3, PRICKLE1, COL6A2, HMGN5, BTG1, VWA5A, NTN1, WNT5A, MYO5C, ARHGAP18, LRRC71, LSM2, GCNT3, FN1, CD200, NEK6, SLC25A29, WLS, VASH2, CHD3, GEM, BFSP1, DOCK9, PRKCI, PPFIA4, BRSK1, FAIM, UGCG, ITGB5, SFI1, RAB6B, TXNDC16, COL5A2, ATP10D, GULP1, CRYBG1, PRSS2, PCED1B, PTGFRN, ITGB7, DAAM1, DENND2B, PTPRK, ZZZ3, SIPA1L2, BBS10, CARD6, CNN1, CENPV

Column: pone.0286526.s009.xlsx-S9_IA-TashAT2_modul_DEGS_n_209-Unnamed_3
Caption: BL20 lymphosarcoma cell line [20]. Of the 837 TashAT2/BoMac-DEGs, 209 overlapped with this dataset (**S7 File**)  Microsoft Excel file containing full list of infection associated genes (n = 209) overlapping with TashAT2 modulated genes dataset.The direction of modulation of gene expression is denoted by coloured arrows: green = down, red = elevated.(XLSX)  Click here for additional data file
Genes (204): URB1, VSIR, NR2F1, GM2A, ITGB7, S100A14, DOK7, MEF2C, VLDLR, KMT2A, TLE3, PAX6, SLIT2, NXPH3, EEIG2, OLFML3, ENO3, PDPN, GIMAP5, ELAC2, INHBE, FAM20A, AKAP12, PPFIA4, LITAF, NFIB, ANKH, MBOAT1, PIM1, NGFR, IGSF9, VAMP5, ATL1, MFAP2, CD200, IL1RN, OLFML2B, GYPC, CHPF, CLIC5, GPR65, SERPINB1, BFSP1, DACT1, GPR132, VGF, PPFIBP2, ITSN1, ELOVL3, DRC8, NCDN, CYBB, RPH3AL, MAP2, ITGB5, MAN1C1, LEF1, GIMAP4, DENND2B, PCDHB14, PARVB, TM6SF1, IDH2, TPM4, NEK6, NAP1L5, ANXA1, HCK, GGT5, SMARCA1, ALDOC, PTPRM, CAMKK1, E2F2, TMEM145, FGF1, SESN3, ATP10D, CDKN2C, PWWP3B, SULF1, SRGAP2, VAMP1, DNAH5, ZFPM1, CSPG4, SERPINI1, GALC, FAM117B, FBLIM1, ACTN3, CLPTM1, G6PC3, TUBA4A, SLCO4A1, BLVRB, TTYH1, CPEB3, FKBP10, ANXA5, FOXO3, ADPRH, SPRY2, PAX9, DPF3, ARRDC4, SLIT3, RASL11B, MMP28, HIPK4, BMI1, FAM81A, TNFSF12, RGS10, HEG1, CHST2, TPPP, VWA5A, FAM151A, PLXND1, VWA1, ESRP1, NEXN, PCDHGA2, SERPINB9, PCDHGA5, ANKRD45, ITGB1, KCNB2, VCL, ZFYVE21, PRICKLE1, SKIL, EPAS1, AK1, POU2AF1, EGLN3, CD3G, DOCK4, SLC2A1, SLC35C1, MEGF6, SLC4A4, FHL3, TENT5C, TGFBR3, PPP1R14A, CST3, HDAC9, ARHGAP22, EMC10, NFIL3, DSEL, ABCG1, CBFA2T2, ACP3, PLCD1, TLL2, GPX7, QPCTL, PCDHB11, PER2, DPP4, MARCKSL1, ADGRD1, RHOBTB3, SERPINH1, SYNPO2, KLHL5, EVA1B, UGCG, SYNPO2L, DECR1, ANKRD44, TNFSF13, P2RX5, B3GNT5, MITF, MYBBP1A, NRM, THBS1, AP1S3, OAF, STC2, AHR, ARHGAP18, PHOSPHO1, VIM, ZNF608, ORMDL3, COL18A1, CYP1A1, RUNX1T1, WNT10B, SLC2A3, PALM3, FTH1, DOCK9, RHOBTB1, ID3, GMPR, RCBTB1, SEPTIN5, TPMT
